Gene lists read by software from the paper's tables and supplementary files (Rummagene). Names were converted to human gene symbols, whatever the organism studied; row order is not kept.

Genes (6): HOXD10 TIMP3 TP53INP1 SOCS1 CD44 FOXO3
Column: 13058_2015_Article_526.nxml--Unnamed_1
Caption: fragile sites characterized by deletions or mutations, leading to reduced levels of these miRNAs [**1**]  List of major oncogenic microRNAs in breast cancerHOXD10PDCD4, HIF1ATPM1, PTEN, PDCD4TIMP3SOCS1TP53INP1FOXO3CD44Cell culture study

Paper: PMC4332424
